Paper: PMC8892337 (part 1 of 4)
Source: Rummagene, which extracts columns of genes from supplementary tables. Genes are given as human symbols even where the study used another organism, and not in the table's order.

Column: pnas.2107406119.sd07.xlsx-Gene_list-ABCC4
Genes (762): GEMIN7, ARPC1B, MPZL1, SIM2, BRWD1, VSTM2A, CSK, HAGHL, SRSF5, PRELID3A, LGALSL, CNTN4, ARHGDIA, NSD3, AKT3, MNT, CTCF, SLC25A24, UBAC2, WDR86, VGLL3, APBB3, SHFL, NDRG4, BPNT2, RNPS1, ANKRD60, RHCE, SMC5, FAHD2A, TMEM221, ESAM, SMYD5, PRKAG2, MPV17L, COL4A4, TSLIG3A, AHCY, HIBADH, SLC25A40, CBX3, GMEB2, ANAPC2, SSNA1, SINHCAF, KLF10, RGPD6, SPEN, WASF3, VEGFA, OLFML2A, PPARGC1A, CDC37, UBE2R2, RNF157, GLUD1, NPEPL1, SLC45A3, KCTD11, PREX1, DZIP1L, SERPINB6, SLC25A10, C3orf70, MYADM, NME1-NME2, SMS, RGPD5, HMGA2, CHODL, CERS2, CCND1, PPFIA3, KDM5B, HSD11B1L, NADK, YPEL2, ARHGEF10, CHST10, SNTG1, UGP2, MORF4L2, IGF2BP2, YBX1, EPB41L1, LRRC56, COMMD7, TMEM170B, PKD2, BATF3, DTX1, BOK, TRAP1, WDR90, PFN4, CARMIL3, BMERB1, HAPSTR1, BEND3, THBD, GPR158, AGPAT2, N4BP2, OTUD4, TMCC3, SLC7A6, MRPS2, TXLNA, FBRS, RASD2, AKAP1, PRRT2, CBS, TGFBR3, MIF4GD, PKD1, CRTC3, KDM2A, LZTS2, NAPEPLD, ELOVL2, USH1G, ZNF558, ATP2A2, RNF170, DBF4, TBCD, RGS7, TCP11L2, CAMKV, KDM6B, CIB1, NRG1, SLFNL1, MCMBP, HRAS, SLC19A1, EZH2, TDRP, MMAA, ATN1, PRDM15, SMIM15, MAN1A2, PPARG, FOXP1, DOT1L, PSMG2, DEGS1, KBTBD11, CFAP69, H4C14, SCP2, NEBL, COL4A2, AGRN, HOXD10, RNASEK, SYT17, TBL1XR1, TCF4, CNTFR, DCAF1, PRR5, FAM117B, MINDY4, KHK, RGS20, NOC4L, ZBED4, NCOA7, OTULIN, IL17RD, NR2F6, ZFP64, BHLHE41, RAD52, AEBP2, JADE1, PGGHG, DIAPH1, HMX1, AMN, TBC1D9, TNIK, CACNA1H, SIAH2, TFB2M, DDX31, KCTD12, MAP2K1, RRM2, ZC3H8, NUDT4, PALM2AKAP2, TOP6BL, DPY19L2, CDT1, UBE2N, NCK2, PCSK6, DAGLA, SLC75A1, MTDH, ZFP30, PIEZO1, PPDPF, TM7SF2, ZNF77, NFIC, ZNF736, UBE2I, MAFK, NOTCH2NLA, DALRD3, NOTUM, CBFB, KMO, SOX1, ACKR3, GAMT, CCSER1, PELI2, LRP3, HHIP, ABO, CXADR, ZBTB47, SLBP, EFNA1, PFKP, NPR1, SIK1, RCN3, EFHD1, WNT11, CERCAM, GLOD4, PSEN2, POU3F1, TTLL4, KCND3, ARRB1, CSF1, MTA3, KANK1, FOXK2, FGFR1OP2, ERC1, UBE2F, ZNF800, BEND6, NEIL3, VGLL4, ARK2C, PTCH2, REPIN1, GLI4, UNC80, NME4, ACTN1, P4HA1, KMT5B, DNAJC5, THAP7, SUMF1, ARL10, GSN, SLC66A2, CDH22, CCDC78, DENND1B, RTKN, FRMD8, C2CD5, RNF103-CHMP3, DUSP3, NECAB2, SS18L1, RAPGEF6, KIF26B, NME1, IFT25, HNRNPA2B1, ATRNL1, TSPAN4, GULP1, RERE, ZNF555, SACS, BRI3BP, PAM16, KCNRG, OTUD1, PIGP, DGKE, SRXN1, CSNK1D, RPP25, CCT7, COTL1, ARPC5, CDC42BPA, WDR74, DECR2, CIC, ADCYAP1R1, RINL, LBH, GALE, IGF2BP3, STUB1, NBPF1, GTF3C4, SPG21, KMT2A, NEK6, TLK1, NUDT8, LYPD6, MET, SCCPDH, TMEM130, CHRAC1, RIC1, PDGFA, RBM4B, COLGALT1, TDRD7, DAGLB, LRRK2, ZNF420, CALR, CHSY1, WNT9B, ENOX1, LINGO2, ZFAND6, LETM2, NXNL2, TRAPPC5, NDC1, USP44, CDK14, LRRC42, SSC4D, CORO7-PAM16, INSIG1, KIAA1614, PSMA7, OXSR1, SUN2, LRRC7, C1orf21, SLC38A1, SLC35A4, RING1, NDUFAF3, ZC3H4, SPATS2L, POLR2B, DNM1L, PDE3A, SPART, PRXL2C, KCNK5, NDFIP2, TUBB, SPTBN4, MBD3L1, JUN, LRFN4, SEC24B, WWC3, RNPEP, TBC1D24, CSNK1G2, MATK, NDUFB10, TLK2, PWWP3A, FAM228B, DENND5B, CMTM3, DDHD2, VPS9D1, PIERCE1, HOOK3, VDAC1, ACSL1, KCNH2, CELF6, H4C15, ARHGAP21, FAM13A, FAM78A, MMP17, SCAMP5, IRF1, CRABP2, RPL36, APLF, PIGU, CYB5A, CEP83, PRDX5, CLK3, CLIP4, CDK17, TEAD4, FKBP4, DOCK3, SRSF11, NHSL1, XPNPEP1, SCLY, ZNF721, RHOF, REV1, STMN3, ADAMTS17, SVIL, DDX11, FRMD3, NINJ2, THAP9, GNG4, MINAR1, ANTXR1, PLPPR1, DCTN6, PRKRA, ACTG1, CDKN1A, PLCG1, FZR1, KITLG, PJVK, INAFM1, DHDDS, EIF5B, CREG1, CIRBP, ST3GAL3, ETS2, ASMTL, AGPS, CPNE5, RBM20, KIAA1586, POLDIP3, KHDRBS1, OTOP2, YTHDF2, RBFOX1, RAB14, FYTTD1, ITGA9, HDLBP, ESYT2, TRIM13, KDM4B, KCNA1, DST, STX16, SGO2, LTBP1, L3MBTL4, COX20, ANKRD12, ETV6, CCSAP, BACH1, SLC25A22, COL4A3, CSNK1E, ENAH, C14orf132, CNST, BMI1, ACHE, ZHX3, UHRF1, CUX1, PRMT2IP, BCL7C, CBLB, SYNGAP1, FTCDNL1, NOTCH1, TIPARP, LRRK1, CD83, RHOU, ELK4, CRMP1, BACC1, ZNF57, ZMYM4, BAIAP3, NKX6-2, TMEM267, GJC1, FBN3, SERTAD4, D2HGDH, EPHA6, GFRA2, DENND2A, LRP2BP, SAMD13, SLC10A7, RFX4, JAK2, KLF9, RUNX1T1, CTDSP1, CTU2, WNT1, FADS2, ACSF3, BBS9, LAMA3, GOLGA8M, MRM3, INTS13, RXRA, RSAD1, DYRK4, ATIC, APBA1, PARP8, SQLE, GADD45B, SLC16A1, SMAD1, PIGG, ST6GAL2, EFNA2, ALX3, ENO3, MAP3K20, PXK, PLCL2, IGF1R, CEP72, SCAP, GOLGA7, PAXIP1, KCNH4, QKI, DTD1, FIGN, MLLT3, CAND1, SEC31A, ASF1A, S100A11, NKAIN4, FH, FBXO31, GPR161, BCORL1, DCUN1D2, PRR5-ARHGAP8, ERF, PTGFRN, NOA1, BCL9, CCDC106, SYPL1, ACAP3, EPHB1, IREB2, HDIP1, NBPF10, CAPN7, CA8, HOXD11, MXI1, NSMAF, NRXN2, POLR2E, DSCC1, RGPD8, TCF3, NME2, CTXN1, ZNF775, MAP1LC3B, CD151, SSU72, NDST1, CHPT1, ERG, C17orf67, PATL1, AFAP1, ADCY3, AP3D1, ZNF398, APH1B, ODC1, TJP2, LRP2, RUBCN, PGAP6, ZNF276, H3C15, SPIRE1, USP25, CCDC180, LEPROTL1, SCRT2, CORO7, MARCHF4, PHF24, C19orf73, DNPEP, NADK2, GPX4, UBALD1, KCNK4, ZNF639, GATM, ZSWIM5, AGPAT3, PKP4, CBR3, ZNF395, CYP4V2, ABCG2, MCEMP1, TMEM184B, ANKRD31, RNF166, NFE2L2, EIF4ENIF1, TIPIN, COL4A1, AK4, TFDP1, BMP2, MTHFD2L, LSM3, STEAP2, ANXA5, THBS3, PARP1, FCRLB, RGL1, ANKRD37, TBL3, ASXL3, STK32C, GRIN2A, MICOS13, NEK8, ASXL1, XYLB, LBR, SCO2, DDX51, CNNM1, GFPT2, UAP1, JARID2, PLK2, KXD1, ATP9B, ADAMTS10, NDUFA9, DAB1, GDPGP1, MCF2L2, ZNF696, SLC1A1, RSBN1L, IVNS1ABP, ERICH6, PIGZ, ECHDC2, PYCR3, PPP1R18, SLC71A1, PHRF1, SSBP2, KIF21B, BBX, POLR3H, RHBDL1, SMKR1, SLC9D1, FOXO3, CDK6, WASHC1, CYP26C1, MVD, HUNK, DOCK10, XPC, KLHL36, MACROD1, MFSD12, RCAN1, NXT1, MAP2, ATAD3A, ZNF384, RIMKLB, SLC20A1, LRRN1, FBXO48, NFIA, FNIP2, ADAR, RNF187, USP4, GCLM, DCDC2C, SLC2A4RG, SYNJ2, DRC5, PIP5K1A, KCTD18, PABPC4, RAP1GAP, SAMD1, GPR156, GPSM2, JUND, NRIP3, MRI1, IQGAP3, HOXD8, RTN4, STK17B, PTTG1IP, ATXN2L, LZTS3, ZMIZ1, FAR2, PUSL1, NR3C1, RAB3A, KDELR2, FAM78B, B3GALT5, TMTC4, RYBP, TMEFF2, SAPCD2, TCAF1, GRIN1, TEX264, SNX8, ZNF783, CATSPERZ, WNK1, DPP7, NSUN4, GFPT1

Column: pnas.2107406119.sd06.xlsx-Upregulated_genes_1362_genes-NT_FC
Genes (1346): LACC1, KCTD11, THBS3, YPEL2, ABCA3, LIF, MORF4L2, FAM219A, XRN1, UEVLD, DNAJC10, PTCHD4, SLC35B3, JUN, SYNGR2, MIMS2, ZNF853, IGFBP2, TBX18, CD83, KRCC1, CDH6, MED8, PTGFRN, RBL2, LAMB1, FLG, TERF2IP, IGFBP5, HACD1, CROT, LCOR, DGKA, DHX40, NEDD4, FHL1, RNF182, AFTPH, DNAJB2, TRAF3, ZNF337, PFDN5, BTN2A2, GPD1L, SEC23A, NXPE3, RPS27L, MAN2B2, HSPG2, CPEB1, PRMT2, BTG1, P4HTM, GPR137B, MXD4, NEFH, PCYT1A, FBN1, CAPN2, STYXL1, ZNF512B, NEK6, PPP1R12C, ERP44, DOCK8, ORAI2, TMEM198, SLC35G2, APH1A, SEC24D, NAP1L3, FN1, EIF2AK4, GOLGA7, PDE3A, PPIC, SLC35D2, SNF8, WDR5B, TBC1D9, TRIM16, KCNK6, KIAA1217, TENM2, ASAH1, ZNF316, CHPF, CFAP36, NME3, ZNF79, PLAUR, C1orf21, COL11A1, MYO6, ZMAT3, TUFT1, STK40, ANO8, MED23, EXT1, TM2D1, RUNX2, GULP1, SLC2A12, SLC10A3, MFSD6, ELF4, OPTN, LPP, TTC8, MECOM, FTL, VDR, ARL2BP, PARD3B, CFH, PITPNM1, CSRP1, TMCC2, PEAK1, GSAP, SORT1, ILDR2, KIFC3, TNFAIP3, COL16A1, TIMP2, AKT3, CTIF, DIXDC1, CREB5, PNPLA2, SPR, PLOD2, FYTTD1, EFR3A, SIPA1, FAHD1, SLC25A46, RASSF4, MBOAT2, FBRS, AKAP11, PTHLH, SYNJ1, COL4A2, CRISPLD1, DAZAP2, ZNF654, STX4, AXL, ZDBF2, ENPP4, ACOX3, AFAP1L2, SCN3B, CCDC92, ZBTB7B, DAG1, IGF2R, SPTLC2, PGRMC2, PFN2, TMEM64, IDS, ATG13, CFLAR, TDRD7, BCL9L, ZBTB47, PRKCE, GLT8D2, VLDLR, PHTF2, SERPINB6, RIN2, NDFIP2, RARB, CDC50A, CREG1, SLC25A20, TBC1D20, TCEA3, VPS41, CUL9, HGSNAT, ACBD5, ITGA1, PALM, TNFRSF12A, ARSA, METRN, HEG1, LMF2, ADCY6, PAFAH2, SUSD6, ACTA2, CEBPZOS, FAT4, SGPL1, ATOSB, PDLIM1, SEMA3B, TEAD3, SLC25A51, COL1A2, SV2C, CCNG2, GRN, FERRY3, FUCA1, TMEM200C, COL18A1, SCN9A, SCD5, RABGEF1, RPS6KA2, DUSP3, LAMTOR5, HSPA4L, MYL9, UBE2B, TMEM255A, ANXA1, SAR1B, PAM, GPX7, LURAP1L, SLC17A5, WDR47, JAM2, RAB24, ARL1, COPG1, MATCAP2, TAP1, DZIP1, METRNL, PLP2, MFSD12, DYRK1B, INSIG2, BBC3, CAMK2N1, SPINT2, FCHO2, ERCC4, ATRN, RAI1, TBC1D17, BDNF, AQP1, CYGB, NUCB2, LPCAT2, MYOF, RALGDS, OXTR, MGLL, SGMS2, FBLN5, ARHGEF3, MAP3K12, SESN2, MTURN, HOOK1, ADAMTS1, NUMBL, TMEM245, GAB2, FKBP7, SLC40A1, SGCB, GPCPD1, PLXDC1, SENP5, SLC12A4, MAP1LC3B, RSRP1, TRAK1, AFF3, PIEZO1, PLD3, OLFML2A, COPB1, TCTN1, SRGAP1, QSOX1, CLSTN2, FAM110C, ASPH, NCR3LG1, PLEKHG3, PON2, SYBU, CDR2, TMED4, TSPAN2, ALPK3, APH1B, DALRD3, LACTB, IQCE, HHAT, UBTD1, P4HA2, SLC38A6, ADAMTS7, MORN4, ORAI3, DKK3, F2R, COL5A1, OCRL, TMEM192, FAM227A, CDKN1A, FBXL3, GPRC5C, CLTB, UBE2J1, CLDN1, B2M, CCND3, COL12A1, PLEKHG4B, MISO1, ARFGAP1, KCTD20, DNAH5, OSMR, MED12L, EPG5, SLC7A6, FILIP1L, MFSD8, SSH1, BACE1, PDGFD, TMEM59, NDUFAF3, HSPB8, AHR, EBI3, INHBA, SYDE2, LCA5, RAB11A, BTBD6, IFNAR1, COL8A1, SPATA2L, MAMDC4, CYP7B1, HABP4, NDN, AKTIP, PPP1R3D, IAH1, ENTPD7, NUAK2, SMPDL3A, LMBR1L, ATL3, TEX9, RHOC, COPA, SERAC1, PTPRK, ZDHHC14, DSTYK, USP40, DHRS1, MMP14, HYAL3, PIGS, PPM1K, C3, TRIM22, ZBED8, CLTA, PPP1R15A, ZNF841, TCEAL3, ZSWIM8, PLD1, NDRG1, TRIP4, ITGA2, TMEM130, EFEMP2, LGALS8, OPCML, SFRP1, GNG12, DNAJC30, MCFD2, LOX, TM7SF3, MSRB3, PGPEP1, ANKRD1, SPRYD3, GAMT, NTRK3, OSTM1, AP5Z1, B3GNT9, ST3GAL5, TNFRSF19, FOXP4, PHF21A, ADAM15, MYL6, APBB1, CHLSN, ITGA3, DCAF6, ADA, KIAA0319L, TSPAN7, RAB36, ACOX1, PDXDC1, CNNM1, ZFYVE26, FAM3C, KDM4B, STX10, AMPD2, NRBP2, NUDT19, DNAJB14, PRR14, TMED7, RFNG, RETSAT, FSTL1, CLCC1, BEST3, CD46, PAG1, GPRASP1, PNMA1, DAP, BEX1, TFPI2, GNS, SYDE1, ARF4, SGCE, ADGRG6, MAP3K7CL, CCDC50, ARMCX3, TNFRSF10C, RBM20, HEXB, TNIP1, OS9, MGAT4A, UAP1L1, TMEM178A, GABARAPL1, RERG, GOLGA2, LTBP1, BNIP3L, TGFBR2, SGPP1, UBE2H, CPQ, CDH8, DAPK3, DUSP8, EHD2, SVIP, BBX, VPS13A, PCSK5, DYRK4, CADPS2, CBX8, MAP1A, ISCU, ATP7B, KDELR2, BCL2L1, EPDR1, ADAMTS5, TCTN2, TMEM87B, TNFRSF10B, MOAP1, AAK1, MBNL2, KRT80, BBS10, SLC12A6, SERPINB8, CPM, UCHL1, AJUBA, EDN1, EDA2R, PRKAA2, JUND, ZFHX3, RABAC1, P3H2, DHRS3, SPATA18, COL1A1, PJA2, ABHD2, CYP2U1, PLCB4, TRPC1, RAB13, ATP10D, RRAGD, RRAD, CDKN2A, CTSB, CEBPB, IKBIP, GSTM3, SCARB2, SLAMF8, MROH1, SHTN1, NR2F2, PRICKLE2, LIMK2, TMCC3, MBTPS2, GAS6, BTBD19, HP1BP3, GFPT1, TTC3, DYNC1LI2, CTSA, IFITM10, GPSM1, AKT1, SPEG, SCCPDH, ERGIC2, JDP2, MAP3K9, HOOK3, TMEM184B, MTMR3, MEF2A, CASP7, TGFB1I1, IFT38, TMSB10, TXNDC11, PPL, NCEH1, MFSD1, DDAH1, MAFK, FAM174A, YIPF2, UGCG, SNX14, TANC2, LAMP2, IL1R1, THBS1, NFATC2, CALCOCO1, TSLIG3C, PALLD, PPARA, MOK, PROCR, TSEN34, ITGA4, TMEM25, KCNJ2, C1orf198, YPEL5, ZNF433, MUC19, ALG9, ENKD1, CBLB, PLXNB2, ITGA11, COL4A5, PAPSS2, KLF3, PHC2, FAM111A, PDGFB, CNP, AGPAT3, VAMP2, SLC2A4RG, GOLGA8B, FZD6, PICALM, DENND4C, PCSK1N, ARID5B, MYDGF, CCNL2, GOLGA3, SLC46A1, SNTB2, ZBTB4, FLYWCH1, RP2, ADAMTS12, TP53INP2, JUNB, IFNAR2, CD59, SORBS2, SLAIN1, P3H3, RHOBTB1, ITM2A, BMP1, GDI1, CPZ, ATP6AP1, TWF1, ETHE1, COPB2, TP53I13, INPP1, PPP2R5B, ST8SIA2, RAB22A, MOB3A, RB1, CA13, TMCC1, ELOVL7, CSGALNACT1, NIPAL3, CYFIP2, EGLN1, EGR1, ANKIB1, DYNC2LI1, CTHRC1, TGFBI, APMAP, PLEKHG1, IGF2, SUMF1, HERPUD2, MAN2B1, GLIPR2, FBXO8, DDA1, ABHD15, EDEM2, CTSL, MICALL1, EDEM1, VGLL3, FAM228B, TIRAP, ZDHHC21, TPM2, CALD1, SIAE, HLA-B, RBMS1, P4HA1, HECTD4, SLC22A5, PDE4D, EHD1, CLN5, SMPD1, SYNGR1, DACT3, BTG3, SSPN, CREB3, CRTAP, SYNC, GNG11, TNFSF4, SEMA3C, PPP3CC, TTC13, LMAN1, XPC, EIF2AK3, PCGF3, TRIM58, S100A10, FAXDC2, PACS1, ACKR3, SLC41A2, NCSTN, MOSPD2, BIRC2, LAMB2, RGS20, PAPPA, RAP1A, MYL12A, TMEM263, RAB11FIP5, ENPEP, PRRG1, SLC39A13, SIL1, CHURC1, DNAJC15, DYNLRB1, SHROOM3, MARVELD1, FBXL20, ARL10, GNA11, SFXN3, MORC4, GPX8, STARD13, GPR176, VEPH1, DNAJB4, SMARCA2, HPS5, SERPINI1, F2RL2, SH3BGRL, EVI5L, IRF1, CNPPD1, CREB3L2, ZFP90, CSDC2, PRSS23, PROS1, SLC35D1, DPYSL5, NACAD, HDAC9, UTRN, SLC1A1, SESN3, TNFRSF10D, TMED3, CIMAP3, NPPB, IFNGR2, TCEAL1, MAPKBP1, RPS6KA3, NFIL3, ANK3, LYSMD1, GADD45A, HES4, RGS5, REEP3, ATF6B, ZNF655, OSCP1, PTPRM, GDF6, PKIA, MAGEH1, NTRK2, HEXA, APPBP2, MEST, RNF11, ZFP30, POPDC1, UQCC6, MAP2, PLEKHA1, TAPBP, ZDHHC9, TTLL7, PCDHA4, LRPAP1, YIPF5, CPTP, C5orf15, CD63, RAB5B, ATP6V1E1, ADGRA2, FAM167A, TICAM1, APAF1, CRIM1, APP, CPE, HSDL2, ZFYVE1, HMCN1, ADAM9, JOSD1, MYRF, CRYZL1, ATOSA, LONRF2, ANXA11, TMEM62, RGL1, ZBTB18, RUSC2, NAT14, ARFGAP3, RNF128, EML2, ANKRD13B, MYL12B, MAPRE3, COMTD1, EFR3B, TRAM2, RIGI, BPNT1, STAM2, RAB38, SPARC, TESK1, PSTPIP2, NRK, SQSTM1, TMEM9B, TMEM63B, NOTCH2, PLXNA3, MICAL2, ADAM12, AKAP5, KDELR3, LUM, RNF149, LEPROT, PEX11A, TINAGL1, NTN4, MAPK8IP1, PSEN1, JPH2, MAST4, ANKRA2, ANKMY2, AP1S1, ADAM33, MYADM, PNPLA6, PLEKHO1, FAM50A, FASTK, TVP23C, PRNP, HIF1AN, MGST3, MXRA7, SHC2, RCN3, ME3, BNC2, RHPN1, WIPI1, NT5E, STX7, PLA2R1, NHLH2, IGFBP3, BNC1, CCDC74A, ANXA2, PPP1R37, TBC1D10A, ATP6V0E1, LRRC1, DNAL1, LIMCH1, CTF1, WHAMM, HBEGF, LRRN4, CPA4, FNDC1, PDLIM4, PDLIM7, ADAM19, TFAP2A, CSMD3, CD248, HOMEZ, ARRDC1, ENTPD4, JAG1, SERINC1, MUC1, PAMR1, IL10RB, MYO1C, GPR155, STK38, SAT2, RAB32, NOX4, SLC36A1, ARL6IP5, KCNE1, FAM13B, UGGT2, STUB1, EIF5A2, YKT6, PLAT, ABCA5, CADM1, GARNL3, FOSL2, NAB1, CD47, SLC9D1, SLC39A7, GLB1L, EPAS1, PDE4DIP, TSPAN13, CXXC4, MSANTD4, TRIM8, RPS6KA4, RFTN1, FSTL3, DPYSL4, BOK, TMEM215, SEC31A, CDK19, FOXL2NB, SCRN1, AHNAK, ATL1, MBOAT1, PHLDB3, NADSYN1, COG6, TMEM120B, GOLGB1, POSTN, PI4KB, CAMK2D, SMAP2, DTNA, GNPTG, LAMTOR3, NGF, IFI27L2, NHLRC3, ST8SIA1, SYNPO, TMEM50B, IGFBP7, PTX3, CCDC126, PDGFC, BTG2, ITIH5, RNF103, FYCO1, CFTR, PHLDA3, GPRC5A, F5, CLIP4, TSPAN4, ARRDC3, ANKRD39, LRRC32, MAGED2, DNER, SLC25A30, KATNAL1, LRSAM1, EPS8, SLC2A10, SYNJ2, MON2, SPRYD7, CAST, DST, FAM219B, DDHD2, CFAP69, ERLEC1, ELFN2, DSC3, PXDC1, TLN1, CXorf38, LPIN3, TPM4, SDCCAG8, CYB5R3, FBXL2, LYST, CPEB4, FNDC3A, LRRC57, BBS9, CDS1, FRY, PRICKLE3, ZNF584, ZDHHC8, ZHX1, GINM1, SLC4A2, CCDC184, MANBA, SCUBE3, SLC1A4, SCN2A, EXT2, REEP2, RRAGC, SLC35A2, POFUT2, SESN1, JAK1, CCDC186, AMPD3, PDLIM5, SPNS2, TBC1D8B, ATXN1, PKP2, IFT22, CMKLR2, SMAD3, PCLO, HIC1, TACC1, HYDIN, SNTA1, SRPX2, IFT43, FBRSL1, MTFR1L, PSAP, PHKB, UACA, KCNMA1, IL17RA, SVIL, TSPAN11, BLTP1, SPATS2L, PARP14, CD164, HBP1, LAMP5, TMF1, ACADVL, SECISBP2L, MAGEL2, SCML1, APOBEC3C, FBXO44, RAB11FIP1, TMOD2, ACTR10, TNFAIP1, DNAJC6, FCGRT, CSF1, HIPK3, LAYN, CCNDBP1, CD82, CADM4, NDFIP1, TMEM47, DNASE2, FNDC3B, CHPF2, MOGS, ANXA4, NTN1, APLP2, ATF3, ADAMTS9, DYNC2H1, CYS1, RAB29, PCGF5, ITGAV, AK1, DHDDS, PPCS, DENND3, SLC6A9, MUS81, KLF9, PDLIM3, RIT1, CYSTM1, ARLN, TSPYL4, ANKRD13C, TM4SF1, ATG4A, RECK, NABP1, SYTL5, EFNA1, MRI1, S100A11, FOXL1, NID2, VAMP3, RUFY2, ARL8A, CALU, GOLGA1, LRP1, TANC1, SERPINB7, CCDC80, TIMP3, PLOD1, DENND5B, SRP14, SAMD4A, CRIPT, FOXL2, TOM1L2, OLFML2B, GALNS, SUSD1, BHLHE40, FZD2, HOXB6, AFAP1, GUCY1A2, TSPO, SIRT2, EDIL3, EPS8L2, DRAM1, AGAP3, SRPX, LIMA1, OGFR, GLIS3, NCS1, CNIH1, SSC5D, IFT20, ARHGAP18, FKBP14, C12orf76, LATS2, FAM131A, LAMP1, STARD3NL, IDUA, TRIM25, CPEB2, ATP11B, NAV3, SNX7, RBFOX2, PLEKHA2, BCL6, RIC1, RND3, MXD1, SFT2D2, KCTD1, GDE1, GLT8D1, HLA-C, MITF, GABARAPL2, ATP1B1, PBXIP1, NHERF2, POLH, LRCH1, AGRN, ARHGEF17, PRKAG2, ASPHD1, CHMP1B, TGFB2, RILPL1, PID1, CDKN2B, NPDC1, FDXR, CALCOCO2, ZNF618, MAP9, ITPRIPL2, SP100, CCDC91, EFCAB14, TWF2, COMMD8, TRIM3, PLEKHA7, ALCAM, MKNK1, APLP1, COX20, MAP7D1, ANKRD52, FBXO27, CAPN7, SDC2, CTTNBP2NL, PCYOX1, UFM1, COG5, CLIP1, PARVA, FEZ2, PNKD, CRIP2, VPS13C, LRRTM4, HSD11B1L, HIP1R, HIVEP3, FAM168B, NIPAL1, ACAA1, TMEM117, TOX4, FKBP9, TEAD1, NNMT, PDGFRL, SEC61A1, DAAM2, DPP7, CTSZ, AKAP9, SLC8A1, PM20D2, BMF, ARCN1, ABCA12, TEX264, BTBD9, MEF2C, RAB6A, TMBIM1, IFFO2, CNOT6, PLK2, LTBP2, TMEM40, MCEE, RNH1, INPP5D, DYNLT3, CETN2, FAM13C, SNAP25, ZNF385A, ITPKC, VPS9D1, SPAG1, DEGS1, LAMA5, FILIP1, FLNC, IFFO1, TBC1D19, LOXL4, SLITRK4, SIDT2, CMPK1, PGM3, NBEAL1, RBMS2, TRAM1, P3H1, SLC35A3, SULF2, CD151, DMXL1, MIB2, IL6ST, SLC39A6, SHROOM4, ADGRG1, FAS, TRAK2, ALPK2, DDX60L, C5orf24, SLC9A7, ARRDC4, RCAN1, SAMD8, ULBP1, LRCH2, FAM114A1, BSDC1, ALDH1L2, CYB5R1, KLHL28, OSBPL2, TP53INP1, HCFC2, SLC30A7, COL4A1, MAFF, CASP6, ALX1, NPTN, TRNP1, ALS2, ATP9A, NRG1, SUN1, RRAS, IFT81, TUBA1A, TSC1, FRMD6, PLEKHG5, MEGF6, IBTK

Column: pnas.2107406119.sd06.xlsx-Downregulated_genes_982_genes-NT_FC
Genes (972): FANCL, TRMT5, ENSA, RUMY2, DARS2, E2F8, BRD3, PPP2R2A, ABTB3, CBX3, ZNF718, MT1X, HNRNPR, SFRP2, STMN1, LRRN2, GDAP1L1, ZNF616, SKA3, GCLC, KIF22, LRRC8A, STON2, TMPRSS2, THBS4, TRIM71, SAMD3, GLB1L3, INTS7, UBL4A, DERA, SCAF8, MYO3B, N4BP2, PREX2, TMEM179, CHRNA5, MCM5, ETS2, LHX2, CRIPTO, ZFR2, SNRNP40, DYSF, CDH4, AFF1, AAAS, EIF4A2, ZBTB33, PRKCQ, MTFP1, GADD45G, DNA2, ACTR2, SLC13A3, RBM6, CAMK2N2, ZNF165, CITED1, NUDT15, DLGAP5, SCN8A, IL4R, ANPEP, PPM1G, CDCA7, DNAH3, GABRP, NEBL, HADH, PPWD1, RALY, MYRFL, PPP5C, MT1F, SUSD2, SIN3A, TNRC6C, TERF2, CCNT1, GALNT14, LSM5, DAGLA, SRRM3, GSC, TNS4, ATIC, CTCF, GPRC5B, KIF20A, SCG3, SLC7A3, XRCC3, KCNQ2, GYG2, SLC9A1, ARRB1, DCLK3, CRYBA4, ZSCAN10, NKAIN1, SRSF2, SAMD1, CNOT3, ALPL, HLA-A, PCDH1, SYT12, MSI1, KIF4A, RIMS3, DES, SAE1, PRMT8, SNUPN, HIP1, TGFA, TBL1Y, FAM117B, FOXN4, TFAM, PPP4R1, POU2F3, IDI1, SMARCD1, MRPS34, SF3A1, QRICH1, RYBP, IL17RB, PITPNM3, CP, CLPB, SEZ6L, INCENP, CSNK2A2, PITPNM2, SLC7A8, PARP1, CHAF1A, ING3, TNNT1, PSMD11, G6PC3, NUP50, DLL1, NUSAP1, ABHD11, XPO1, MND1, DCPS, AP3B2, SP8, PPARGC1B, ECSIT, SNRPF, PPP1CA, LRRFIP1, AK6, PRR13, CRMP1, RBBP4, IRF4, PPP1R1B, FOXH1, SMARCA4, NR6A1, SARDH, RAB8A, SUCLG2, SLCO5A1, GLUD1, NIF3L1, HNRNPH1, HSD11B2, PPP6R3, CRLF1, PTBP1, ADAM11, ARID5A, DUSP7, ADISSP, HDAC3, BTK, MUC3A, SOX13, MEGF10, RPL28, LRAT, LCK, GABBR1, VSNL1, ZNF680, SDAD1, MCRS1, KLHL15, LRP8, TROAP, SLC25A39, NEDD1, ATXN7L1, ZNF878, EPHA8, PRPF19, REPS1, SF3A2, MCM10, NUP54, SLC3A2, PASK, LIN28B, LTV1, STAU1, ALDH16A1, DUSP4, RFT1, CCNB2, CLSPN, PTPRN2, ACAA2, SEPHS1, RCBTB2, ENOX2, FGF8, HCFC1, ARL2, CDA, SHMT2, ATF4, SETMAR, GEMIN4, MYCL, NUP160, CALM3, CENPH, DPPA2, BFSP1, METTL16, GFRA2, TCERG1L, INTS9, GTSE1, DAZAP1, BEND3, TUBB, CHEK1, MTHFD1, ZNF492, C2orf72, FANCB, NKRF, PLK4, IMPDH2, C18orf54, PPP1R1A, ACTMAP, ZMYND8, MSH6, CRABP1, MRPS15, NDC80, NHERF1, CENPA, EZH2, NDUFA12, NCAPG, POLA1, DHCR24, NAT10, PPIF, DOCK1, TOP1, B3GAT1, NCAPH, PRRC2A, KLF11, UCK2, DNMT1, HCN4, LMNB1, ZNF33A, BTF3, TMPO, TRA2B, MKI67, NRXN2, HAUS6, IFITM1, TRIM28, COMMD7, MSRB1, ATP1A3, GMEB1, OLA1, AK4, ZNF730, CD9, ACTN2, DUT, MRPL22, INSIG1, MTFMT, LMNB2, RIMS4, CST1, FH, SNCB, HMGN2, CHRDL1, LSM6, MMP25, MMP17, GRM4, TOE1, RBM47, LARP7, SMC1A, PITPNC1, CNNM4, ALG3, SH2B2, KIF15, HNRNPD, IREB2, SPATC1L, TOP2A, ABHD17C, ZNF639, HNRNPAB, FSCN1, MCM6, GNG4, FASTKD2, FBXO11, HAS3, LGI2, TEX10, ZNF726, CORO2B, SEMA4A, ALG10, HSPA9, CCNJ, CHAF1B, CEP192, EIF5AL1, SIAH1, UMODL1, ESPL1, TRAF2, SALL2, ARHGEF16, TRIM14, POU6F1, CHEK2, URB2, RTN4RL2, FAM53C, HMGB3, ANKS6, SF3B3, RAVER1, FGF19, RBMX, NRIP1, CDC20, ABI3, MDN1, TCF7, PIWIL2, CDCA7L, SSU72, RARG, RNPS1, MUTYH, ZNF257, TMEM132B, PPIL3, ARHGEF6, FXN, POLE3, EXOSC5, TFCP2, PHF20, IL23A, EARS2, NCAPD2, MPP2, CRIP3, RBM14, CTDSPL2, EPHB1, SRRM1, CORO2A, IGSF21, CEBPG, RPS4X, PNRC2, GAL, SPRY2, TACC3, CEP85, G3BP2, CDK5R1, ADCY1, ADD2, SLC25A1, PANX1, KIF5C, SLC45A4, TRIM26, NGEF, SMARCB1, RPS2, JPH1, DOCK6, CACNG7, NDUFAF4, HNRNPL, CNTRL, MIS18BP1, MYBL2, RBFOX3, SALL3, SMAD1, NGFR, SNRPA, HOXB1, THY1, ETV5, APBA2, ERICH2, CTNNBL1, PARPBP, CDC23, HAP1, RHBDL3, OPTC, FAM169A, SPIN1, TMEM154, CHDH, PSRC1, ZNRF2, CDHR1, E2F3, SLC37A4, RAB39B, HYLS1, LMO1, BAIAP3, MTA2, TTI1, TMEM97, ZMYM3, ANP32B, PRR11, BCL11A, MTERF3, PDZD4, PCBP2, DCK, VSTM2B, FBN3, SPRY4, EOMES, ALK, PLEKHA5, MFSD2A, ARHGEF39, SLC33A2, TMBIM6, SYT7, HTR3A, C1orf94, ZNF423, CCNB1, ACTL8, ACAT1, OGDH, TBX22, THUMPD1, RAD21, SOX8, DDX28, SMAD5, ELOVL6, EIF4E2, NID1, ALDH3A2, COG2, HMGCS1, MGAT5B, MIS12, ISOC1, TRAPPC10, AJAP1, GRPEL2, ELOVL5, MTHFD1L, THEM4, KBTBD2, PHACTR1, B3GNT7, MSH2, ZNF300, MDH2, SHISA6, COPG2, AURKC, IMMT, CARD11, GPD2, NPHP4, BSND, MCHR1, UBE2I, UGT3A2, DNMT3B, DAB1, UBAP2L, CHAMP1, PHGDH, IL2RB, UBE2C, SERBP1, IL12RB2, PIPOX, MDC1, SV2A, APLNR, RDX, SLC8A2, ZNF281, KDM4A, SYN1, RRN3, MEPCE, RHNO1, ZC3HAV1, GABRB2, YBX2, RNF26, WDR72, TCF20, FLT4, DTX2, LDB2, LSM2, FASN, DDX25, RPS3, MBNL3, FUS, C16orf89, LARP1, ERVH48-1, RASL10A, BORA, CRYBB1, NKX1-2, NCAN, ACAN, JADE2, FAM222A, ATP1A4, CDKN3, ZNF589, GBX2, ATG4C, DNAH9, HJURP, RHEBL1, CLYBL, DTYMK, RYR1, SSBP1, RBM15, ALDOC, PDGFA, ALKBH2, PFN1, HES6, ING2, FBXO5, CKAP2L, SACK1D, ESRRB, DTX1, SDHA, SF1, EPHA1, KIF18B, LAMC3, FDFT1, GRM2, SALL1, CACHD1, CALM1, ACTB, NHS, HHLA1, ZNF207, TMEM39B, PDE2A, WNT8A, TEAD4, PTH1R, PRPS2, KCNG1, PDE4A, NECAB2, PATL1, VRTN, ZNF729, VANGL1, TMA16, HMGA1, HNRNPA1, SIPA1L1, MON1A, CCNF, RAD54L, CLK2, CKS1B, KCNK5, NPM3, RAB11FIP4, KIF18A, HAS2, CKS2, CIB2, THNSL1, LUC7L, TIMM50, ZZZ3, RPP40, LRRC4, DNAJC9, PTCD2, LPIN1, ZNF675, MLST8, POU2F1, MANEAL, MCCC2, ATP1A2, TRPM3, HEY2, RET, ZNF551, CBLL1, ASPM, ADNP, MRGBP, SCD, PLK1, NAA50, UBE2S, E2F4, SLC27A3, TIAM1, TICRR, OLFM1, PITHD1, KIF26A, ATAD2, EBF2, U2AF1, CASP2, CACNA2D2, MYO1F, CAMKV, MAP4K1, TTC39A, ADCYAP1R1, CDC7, STOX2, PRDX4, DDX20, SPDL1, HSPA8, DCLRE1C, TPST2, ENO3, ERCC3, TCOF1, DNAJC11, MRPS2, PALD1, FOXM1, SMARCC1, PDE6G, DROSHA, SLC7A11, COPS7B, SLC29A1, LIG1, NRM, PHLPP1, ZNF714, CCNE1, DDX11, SPAG5, USP7, NR2F6, RCOR2, ASNS, GGT1, REEP4, PPP2R1A, URI1, ADAMTS19, SKA1, GNAL, SBK1, PRB3, PDE7A, P2RY1, DCLRE1A, TPX2, CPT2, CLUH, MCM3, AP2M1, RPL7A, AGMAT, ARID1A, HNRNPA0, TCN2, PCED1B, DLG5, ZNF92, DEDD, TNFRSF8, BLM, LHPP, FGF4, CDCP1, MARCKSL1, NAA16, SOX4, CCM2L, CDK9, HLCS, TIMELESS, SAFB, SRSF7, PCSK1, DMKN, ORC1, PDE9A, TDRD12, DEPDC1B, HOXD13, SNRPB, ACO2, GPR19, ATXN2L, AURKB, C8orf33, STIL, WDR5, KIF2C, GLI1, HDGF, POLE2, ETV4, EIF3K, NIP7, PRKCD, DDX39A, MMP9, DUS3L, ENHO, CPNE4, CPSF6, ZNF217, TECR, PDE1B, NANOG, RPH3A, CDC45, TMEM177, PRMT1, POLR2B, FXYD5, TYRO3, CDCA3, HSD17B4, PLA2G3, MCM2, ZNF518A, RCC1, UBE4B, ARAP3, SFPQ, KIF21B, CDK5RAP2, DTNB, DLGAP3, LYAR, PCSK6, SNED1, GPRIN1, KDM7A, SH2B3, KPNA6, ASF1B, CDK8, HMGB2, SCAF4, SAPCD2, ERBB2, TGFBR3, PIK3R5, CLIC1, MRPL37, JAKMIP1, FOS, GIPC3, PREP, PC, PPIL1, TACC2, TIMP4, ZIC2, PAQR4, PCDH8, NR5A2, IPO9, FDPS, SLC22A23, RAC1, MSL2, FOXRED2, SNAI1, CDC14B, CASQ1, GRIK3, CPSF3, ST3GAL6, IFRD2, NCKAP1, IGSF1, USP51, TRPV4, C1QBP, ARHGAP11A, UCHL5, POLE, DLD, ELP5, UNG, ARHGEF2, HSPA12B, FAM110A, AQP3, EED, PQBP1, COA7, KDM8, GREB1, PAX5, ADORA1, FGD5, TDRD5, PNP, GDF3, CA2, KCNS3, PGM1, CDT1, DHCR7, PCK2, SLC1A5, YWHAE, A4GALT, BRD4, BRAT1, KHSRP, RNF44, PTP4A2, SRSF10, VEZF1, C17orf58, CABP1, PPP1R7, PEMT, CPLX2, SMC2, ABCA4, XTBD1, RNASEH2B, LGI1, EBP, ZC3H18, ADGRB1, CKAP2, EP300, PRKD3, TNFRSF1B, RFWD3, AHSA1, RAB3IL1, C21orf58, TMEM74B, PDSS1, PIP5K1B, GOT2, LRRK1, RPL8, TMEM201, UNC13A, IL17RD, CIT, ANP32A, CRACR2A, ISM1, BIRC5, SCNN1A, CDC5L, CMKLR1, CCDC69, PSD3, TPBGL, DLEC1, OPRK1, DMC1, EMC4, GINS2, NACC1, IGFBP4, PGAP3, SALL4, KRAS, DAXX, KIFC1, IPO11, ELMO1, SLC15A3, PATZ1, PER2, NUCKS1, PTMA, MCM4, NAA30, SP4, CCP110, PTPRB, LSM14A, CBX2, CENPM, PDS5A, LSR, WFIKKN1, SHMT1, C9orf40, CRY1, NUFIP1, NSD1, SLC2A6, TK1, DLG2, ST6GAL1, URB1, FGFR3, DHFR, TTC31, DOLPP1, KAT7, KCNK12
